Paper: PMC5660143 (part 1 of 3)
Gene lists read by software from the paper's tables and supplementary files (Rummagene). Names were converted to human gene symbols, whatever the organism studied; row order is not kept.

Column: 109_2017_1582_MOESM5_ESM.xlsx-LCL_vs_WAS_sign-gene; 109_2017_1582_MOESM5_ESM.xlsx-LCL_vs_WAS_sign-symbol
Caption: 79 mRNAs in ADA-SCID and 19 mRNAs in WAS lymphoblastoid cells (LCLs) (Supplemental Table S**4**)  (XLSX 45 kb)
Genes (18): ROBO1 TJP1 DAPK1 HLA-DQB1 HSPA6 CDC42BPA GPC4 ADGRA3 CARMIL1 CD28 SPART MAP7D2 UGT2B17 CYP27A1 PTPRG NRCAM CHST3 TBX15

Column: 109_2017_1582_MOESM5_ESM.xlsx-LCL_vs_ADA-SCID_sign-gene; 109_2017_1582_MOESM5_ESM.xlsx-LCL_vs_ADA-SCID_sign-symbol
Caption: 79 mRNAs in ADA-SCID and 19 mRNAs in WAS lymphoblastoid cells (LCLs) (Supplemental Table S**4**)  (XLSX 45 kb)
Genes (78): IL1R2 HLA-DQA1 RPS26 PRRX1 APP MAP7D2 CDC42BPA GDA DACT1 SEL1L3 CD163L1 TIGIT MGST1 LCN15 PIK3CG NRCAM ARL4C RPS6KA2 PBXIP1 TNFRSF1B RNH1 ROBO1 GPRC5A COTL1 MOXD1 DAPK1 HDAC9 GTSF1 RASSF6 EXPH5 IFIT3 BHLHE22 S100A6 TESC IL17RB TBX21 NEDD4L GRAMD1B CD44 PLD1 FOSL2 GRIN2A TENT5A FRMPD2 DNASE1L3 TDRD9 GUCY1B1 L1CAM LGALS3BP UST RFLNB ALOX5AP ONECUT2 BCR CACNA1E CCNI2 EMX1 FHOD3 SORBS1 BANK1 IL1R1 FYN S100A4 HLA-DQB1 DGKI ADGRD1 TNFRSF11A TNFSF4 MCAM CNN3 CD93 IRAG2 LIPH SPART TSPAN11 EEF1A2 SLC37A2 BACE2

Column: 109_2017_1582_MOESM3_ESM.xlsx-ADA-SCID-gene
Caption: circRNAs were detected and annotated using the Memczak et al. (**2**)  (XLSX 768 kb)
Genes (219): SPECC1 TNFRSF11A LRBA ABHD2 YAF2 ZC3H12C PHKB VRK1 PCM1 PASK GSTM4 MYO9B SP1 CEP192 RALGAPA2 RNF111 SEC23A PALS1 SLC38A1 PPIL4 SLC71A1 ORC4 NFATC3 WDR41 STAM KMT2C IFNGR2 SLC8A3 KMT2E COCH TBCEL ANKIB1 GCN1 DNAJC3 PLPBP PCNX1 ZEB1 TBCD UBAP2 GLIS3 CREBBP VAPB SUCO POMT1 RAB6A RELL1 RPS6 HNRNPM ELF2 RPRD1A SLCO5A1 HNRNPC PDE8A EMC2 CHD2 RNF19A MORC3 ESYT2 PTAR1 ANKRD12 SMO CCDC7 HECW2 PSMA7 SCAF8 WDR37 TMEM138 PAPSS1 NPAT SPI1 HABP4 KRABD5 TDRD3 EXOC6B ANKRD17 FIP1L1 ATXN1 SLTM HUWE1 NCOR2 GDI2 ELK4 DENND1B B2M LNPEP FAM13B SRGN CHD6 CHSY1 PTPRA MGA UBAP2L API5 FNDC3B RAB3IP DEK AHNAK FBXW7 ZBTB20 DENND4A ZNF394 FBXW4 ZNF608 TCF12 NFX1 BRCA1 LCP1 GDI1 MINDY3 RREB1 RAB14 MIB1 SENP6 BPTF NDST1 HIPK3 OGA CALCOCO2 COPA SFMBT2 PEX13 CDYL STXBP5 SLC4A7 VASH2 EIF3D LRRFIP2 AZIN1 TIFA CDK11B LIPA RHOBTB3 FUT8 YIPF1 SLC39A8 N4BP2L2 RERE SMARCA5 FARS2 FTO ZNF609 BRIP1 CLIP2 MSH3 ARHGAP10 HPS5 ZNF236 PIK3R2 MAN1A2 RNF4 SLAMF1 TOP1 KPNB1 TUBA1B DCUN1D4 HTT CSNK1G3 SAMM50 TET2 PSMA5 ZNF148 CCAR1 MDH1 PPP4R1 TMEM161B TTBK2 MCL1 ASXL1 KDM4C EMILIN2 KCNQ5 UIMC1 XPO1 STAT1 BACH1 RUFY2 SLX4IP ARPIN-AP3S2 AFF1 CORO1C KLHDC4 UHMK1 BAZ1B BRD10 NCOA3 GRK3 MAP3K5 UBXN7 EIF4G2 SRSF4 DHTKD1 RASA1 TERF2 DYM STT3B SMARCC1 PRKCB SCLT1 TNIK CCDC126 LZIC ASH1L XPO6 REV1 PARN SEPTIN9 RBM23 SORL1 SELENOI FCHSD2 ATXN10 MDM2 TMEM165 UVRAG ZNF91 ZNF292 SLC7A6 FAM53B AFTPH

Column: 109_2017_1582_MOESM3_ESM.xlsx-adipose-gene
Caption: circRNAs were detected and annotated using the Memczak et al. (**2**)  (XLSX 768 kb)
Genes (418): USP25 PAIP2 GON4L KDM3B MTNAP1 KIF20B FKBP8 RALY SETD3 CLNS1A DNAH14 CCDC66 UTRN GOLM2 EBF1 AFF1 TAF15 ZBTB44 RAPGEF2 PCMTD1 TOP1 CAMSAP1 SLC35E2B NCOR1 NEDD4L ABL2 VIRMA NPAT RSF1 ECPAS NIPBL CDK17 AKAP12 ZNF91 SFMBT2 NDUFA10 UBXN7 GSE1 LONP1 EIF4E3 RBM23 MLH3 RELL1 SUMF1 ANKIB1 PKN2 TBCEL VAMP3 TCF7L2 CYP2C19 DCUN1D4 AUTS2 ELK4 SH3PXD2A VCAN CDK14 ZBTB20 ZNF362 KLHL8 CRIM1 ACTR10 R3HDM1 SEC31A CORO1C TAOK1 NCOA2 ATXN7 FAM120A NAV1 UGGT2 ZNF451 ACOT1 FOXN3 REPS1 ZC3H14 FBXW7 BRD10 LPAR1 SSBP2 HUWE1 RHOT1 AFF2 EXOC6B TUBA1B ZNF302 FCHO2 POMT1 CUL3 SAMD4A FAM114A2 ZMYM4 TMEM165 LARGE1 ST7L SELENOI NTRK2 SDCCAG8 STX12 FIP1L1 RFC1 RNF168 LDLRAD3 SLC43A1 SHPRH COP1 CCDC9 PDZD2 STAT3 ZNF609 NRIP1 FNDC3B ASAP1 SLTM BMPR2 ALDH2 SKAP2 SOS2 FNBP4 BARD1 HAGH COPG2 PHC3 FGD6 SCLT1 SENP6 CCDC7 CHD6 KMT5B RPAP2 INO80 LIFR SLC25A16 MINDY3 DGKE YPEL2 AFF4 CHD1L SANBR ECI2 PREX2 MAST3 PTPRA MAN1A2 OGA INTU MARK3 HTT MED13 EMC2 USP33 TRAPPC8 DNAI4 COBLL1 APPL1 MYCBP2 ZHX1 RTN4 PHKB TBC1D1 PTPRM PRKD3 DEK BACH1 FOXJ3 PARD3 BBS9 UBR5 TUT4 TIA1 AP1G1 FOXP1 SPON1 SCMH1 PILRB FAM53B PIK3C3 PPARG FAM13B MIMS2 RPS6 RRBP1 ZDBF2 NID1 ARHGEF28 TTBK2 NFATC3 HABP4 SCAF11 PTPN12 EPB41L2 ADAM22 HADHB ATP5F1C VPS13C FGD4 SPAG9 TNFRSF21 FKBP3 SCAMP1 RSRC1 CTDSPL2 ZHX3 TIMMDC1 UBE2K CDK13 MAPK8 CRLS1 SMARCA2 TAMM41 FOXK2 ESYT2 SNX13 XPO1 ARHGAP10 CDKAL1 APBB2 MED13L USP4 BROX SEC62 KMT2E UBR2 STK39 IFNGR2 RANBP9 SPECC1 PHF8 PLOD2 NUP54 DLC1 TPST1 SESTD1 CEP70 PLCL2 TRIP11 ORC4 PHF7 CUL5 MAP3K5 DYRK1A MAP3K4 SLC35F5 HP1BP3 ASH1L ATP23 GSDMB SSH2 SUCO CCT2 ASXL1 SORBS1 USP31 HECW2 PRRC2B TRIT1 ITPKC ATP9B PKD2 CWF19L2 EFCAB13 FNBP1L ACVR2A MKLN1 REEP3 BBX RSL1D1 VPS13D CFLAR VWA8 PLIN4 SLK PDS5A RAB3IP CCSER2 RBM6 ITFG1 EXOSC1 PLPBP SIRT5 KIAA1217 KANSL1L MED17 HIPK3 MTR BIRC2 MAP3K1 SPAST FBXO7 UTP18 AKAP7 GPATCH1 TBX5 HIPK2 RIC8B EIF3H METTL3 RARS1 CARD6 SRP54 ASPH MGA PDHX ZC3H6 ZNF608 DOCK4 URI1 PCLO SSR1 SP100 FCHSD2 SDF4 ZNF292 XYLT1 RAD23B ATRX MSH3 PSAP CRY2 C8orf44-SGK3 DNAAF9 COPA IRAK3 HECTD1 MTUS1 TRIP12 THSD1 SCAF8 KCTD1 HIBADH MANBA ZKSCAN1 RHOBTB3 EPB41L4A TSN ACTR6 YY1AP1 WDR1 HYCC1 FAM117B TBC1D15 FANCL PDS5B N4BP2L2 DYNC1H1 COG3 KDM1A BCLAF3 SWT1 CLASP1 CDYL SMAD2 SRSF4 SLC7A6 AHNAK AMY2B POLB DHRS3 ANKRD12 ITIH5 SPIDR SMARCA5 SEPSECS POLR3C MTMR3 CNOT1 GUCY1A2 ATF2 UBAP2 PTK2 ANKRD13C ANKAR AGTPBP1 PNN STK3 BNC2 SNRK CHD7 CUX1 CDK11B RYK AKAP10 FAT1 TMEFF1 TGFBR3 DOP1B BTBD10 BPTF VAPB DEPDC5 UBQLN1 DRC8 APLF HNRNPM MAN2A1 RBMS3 RNF13 SYNE2 PLEKHM3 NCOA1 TNPO3 ATF1 ZNF236 SNX11 NDST1 PEAK1 GOLPH3 MDFIC DCLK2 POLI TMCC1 TAX1BP1 PDE3B PALMD SLC45A4 PARD3B UBA2 RBM33 SPECC1L

Column: 109_2017_1582_MOESM3_ESM.xlsx-chondrocytes-gene
Caption: circRNAs were detected and annotated using the Memczak et al. (**2**)  (XLSX 768 kb)
Genes (133): ADAMTS6 THBS1 SLC9A7 UBXN7 PSD3 UBE2R2 VAMP3 CDK17 LATS2 UBAP2L BMP1 FBLN5 CCT2 ANKRD12 DUS2 EPB41L2 ATAD2B FUT8 G3BP1 SPAG16 CDK14 SDF4 EIF4G3 ASAP1 TPST1 DPYD CD2AP ASXL1 RIPK1 FKBP5 ARHGEF12 TMEM165 CORO1C BROX SRSF6 CDK13 FBXW4 ZNF800 RHBDD1 RUNX1 PIK3C3 KPNB1 MBOAT2 PRDM5 PMS1 PICALM ANKRD17 FAM120A ZHX3 UBQLN1 SMARCA5 RSRC1 SMYD3 HIPK2 KDM4B NPAT KANK2 CHD2 ASH1L GDI2 STRN3 LARGE1 CDYL2 SLC8A1 SOCS7 ZEB1 ECPAS SATB2 USP45 SPIRE1 RBM33 BNC2 NOP58 INO80 SRSF4 TEAD1 CTBP1 PHC3 TRIO USP25 BBS9 ZNF91 UGGT2 RNLS SCLT1 HIPK3 MAN1A2 SPAG9 ESYT2 GSE1 UBE2K FOXK2 RCAN3 KCNK2 TMCC1 HADHB SLC7A6 RPS6KA2 UBAP2 PLOD2 CDYL FAT1 RTN4 ZNF609 UGP2 CACNA2D1 POMT1 TANK ZNF236 RPS6 GNB1 AFF1 VAPB NCOA3 HERC1 FNDC3B CFLAR PTPRA ABL2 MKLN1 TBPL1 NFATC3 CWF19L2 WDR37 TUBA1B UBR5 GLIS3 LPAR1 UBR2 CRIM1 GON4L DEK SEMA3C

Column: 109_2017_1582_MOESM3_ESM.xlsx-cortex-gene
Caption: circRNAs were detected and annotated using the Memczak et al. (**2**)  (XLSX 768 kb)
Genes (274): HOMER1 LIFR TMEM165 TNIK GRHPR XPO1 DOCK4 PICALM ELF2 CLIP4 SH3GL3 SLC45A4 ATP9A CCDC66 MYO9A RELL1 TNFRSF11A ATP6V0A1 CDYL2 MAP4K3 LRRC7 BACH1 OPTN CLOCK ATRNL1 FTO MLIP FAM120A ATF2 MGA NRDC GAN AKR1E2 KITLG UNC13C SLC4A7 ARHGAP32 PSMB1 QKI ZNF567 RAPGEF5 SPIDR FUT8 CEP70 ARHGAP10 HECW2 KIF2A YME1L1 RLF LMTK2 ENC1 MIB1 ANKRD12 BPTF PTK2 MED12L PSMA4 MAP2 FGGY TMEM245 RANBP9 ZNF483 SFMBT2 NEDD4L ERC1 PDE4B SLC25A16 AGTPBP1 GOLGA4 ATP13A3 EPB41L2 FAT3 LMBR1 FIP1L1 HSD17B4 LRCH3 PALS1 C1GALT1 PSMA7 EFCAB13 ARHGAP26 SHOC2 ASXL1 NCAM2 GOLPH3 SMURF2 PEAK1 GTF3C3 FOCAD NIPBL CCSER1 KIAA1586 CSRNP2 AP3B2 KATNAL2 PKN1 GREB1L DMD CHD2 MBOAT2 DNAJC3 CRTC3 PAFAH1B2 DENND2A CCDC91 PTPRM KMT2C PSEN1 SNTB2 ATP9B NFIB HERC1 ZNF823 HAGH KCNN2 AKAP12 GIGYF2 MINDY3 ILKAP FMN2 N4BP2L2 JMJD1C ST6GAL2 NDST3 FANCB FKBP8 ZNF148 ASPH PSD3 RTN4 DGKB VMP1 XYLT1 FBXW4 DPYD MAP1A TASOR SLC25A26 ARPP21 MLH3 TUBG1 LCOR MSRA MTHFD2L FAM13B HYCC1 HTT TRPC1 KIFAP3 ATP2B4 PHTF2 UBE2K TMCC1 EXOC6B TTLL11 RIMS2 ZNF292 CCDC148 ZNF609 TMEFF1 JAZF1 ITFG1 RUSC2 PSMD5 SATB2 ACADM EML5 VAMP3 DGKH UBE3D RIMS1 ZC3H6 SLC8A1 EPB41L5 SLC30A7 FBXW7 AFDN RARS1 ATXN2 KCNH1 RASA1 BBS9 SDCCAG8 ERC2 COG6 EIF4G3 ADGRL3 CDKAL1 ZFX ZBTB44 RBM26 SGCD ZNF277 SATB1 LPXN TK2 RICTOR ARHGEF9 KHDRBS3 RSRC1 TUT7 HIVEP3 STK39 PPP6R3 ATG4C POLI MTX2 UBXN7 ZNF124 ASAP1 PPP6R2 HABP4 TENM3 CRPPA ADGRB3 PACRGL MAP7 VCAN HMGCLL1 CCSER2 SLC4A10 XKR9 PRKAG2 NALCN PMS1 MAN1A2 MNAT1 SETD3 KIF5B CDC42BPA SV2B ATXN10 GFAP KDM4C ASH1L LMBRD1 UIMC1 NTRK2 SOBP CPSF6 GALNT18 TRPM7 TSPYL2 KDM1B TOP6BL SPECC1 MED13L PLPBP THADA HIPK3 FAM169A UBR1 ZNF800 NRIP1 MAPK8IP3 SDF4 ZFYVE16 SLC2A13 TENT2 RSF1 RERE ANKS1B TPST1 GTF2F2 CDKL3 APP CDYL DAP3 LRRC40 GON4L SMARCA5 TCF4 KLHL24 PCCA

Column: 109_2017_1582_MOESM3_ESM.xlsx-decidua-gene
Caption: circRNAs were detected and annotated using the Memczak et al. (**2**)  (XLSX 768 kb)
Genes (157): TPST1 PHACTR4 ARHGEF12 VAPB SETD3 AHNAK SEMA3A LMO7 RXFP1 ZC3H6 ASXL1 MCU FASTKD1 ZNF91 SDF4 BRWD1 SEC62 FANCL UBA2 LUM PLPBP SYN3 CLPX TGFBR3 DAP3 GOLPH3 CDK11B ZEB1 RAB3IP CHD9 DOP1B FNDC3B MBOAT2 ABHD2 LRCH3 FNTA VMP1 SOS2 SLF2 SPPL3 PIP5K1C PSEN1 PCMTD1 GUCY1A2 GNB1 RICTOR EHBP1 PAPSS1 AKAP13 ARL8B ZNF518A MTR MYOF EPSTI1 NMRAL1 EXOC6B METTL3 NIPSNAP2 TANK XPO1 TMEM50A HOMER1 RARS1 ABI3BP UGP2 RGL3 CDYL ZNF394 FAM13B MSH3 GBP3 ZNF292 NUP54 AXL BACH1 TMEM165 MED13L STAM ANKRD12 KMT2C ELK4 HIPK3 UBQLN1 DEK TUBA1B RHOBTB3 WDR41 BCL11B ERBIN MAN1A2 MFN2 SFMBT2 STK3 RTN4 CDK17 FGGY VAMP3 HTT ITPKC TLCD4 EFCAB13 HOOK3 KDM4C KDM5B ACVR2A PDIA3 LPAR1 ABCA13 ASAP1 BNC2 BABAM2 DNAI4 BAZ2A EXOSC1 PTK2 CORO1C FCHO2 ATXN10 UIMC1 PCNT VPS13C HNRNPM ESYT2 SAFB2 ZNF609 HPS5 VIRMA SLC7A6 KLHL8 N4BP2L2 PILRB ARHGAP26 SCLT1 PAN3 RPS6KC1 RBM23 AFF4 UBXN7 TRAPPC6B CD99L2 RRP7A USP25 FBN2 MYO9B NSD2 CAMSAP1 PRKDC GSE1 NECTIN3 SMARCA5 UBAP2 NRIP1 CCSER2 TRAF5 RHBDD1 TAX1BP1 SLC8A1

Column: 109_2017_1582_MOESM3_ESM.xlsx-EPC-gene
Caption: circRNAs were detected and annotated using the Memczak et al. (**2**)  (XLSX 768 kb)
Genes (138): MAN1A2 PTK2 LTBP1 AXL PLPBP SLTM BTBD7 KDELR2 EPHB4 GSTO1 THSD1 ATP6V1E1 PIK3R1 HIPK2 BTN3A2 HIPK3 FSTL5 NPEPPS HSPG2 ZKSCAN1 UBAP2 PRKD3 RELL1 CDK11B PCMTD1 TMCC1 PDE8A FBXW7 ERI3 RRP7A ZNF609 SCMH1 RNF13 RARS1 WDR1 RALY CCSER2 RNF19B ATXN10 MTCL1 CRIM1 BNC2 USP25 NFATC3 FN1 BMPR2 CLK1 MINDY3 PPP4R3A MOB1A ANKRD12 ZDHHC21 RAB3IP SMARCA5 DHDDS LMBR1 TUBA1B TIMMDC1 EZH2 DYNC1H1 RHOA VMP1 ELK4 CAMSAP1 CORO1C ARHGAP29 ZMYM4 TERF2 PSD3 ABL2 DLG1 VAMP3 ANKRD17 ERBIN MAPK9 MED13L LPAR1 AFAP1 PSAP SIRT5 CDYL2 SMURF2 AHNAK KANSL1L CPLANE1 SETD3 EFCAB13 FGD4 ICA1 ADAMTS6 EXOC6 UQCC1 CANX PLOD2 PHLDB2 LMTK2 SNRK FCHO2 MIB1 UIMC1 ZNF292 GCLM AFF1 TOX N4BP2L2 THBS1 CFLAR APBB2 NUP54 EFEMP1 PSMA7 SERPINE1 XPO1 IQGAP1 NFIB RTN4 ESYT2 PUM2 GIGYF2 SLC35E2B DNAJC3 SCLT1 ADARB1 TGOLN2 IRAK3 PRPSAP1 ASAP1 FAM120A DDX6 USP4 INTS12 PAPSS1 UBXN7 CCNB1 ASXL1 TMEM165 NECTIN3 SIRAL2

Column: 109_2017_1582_MOESM3_ESM.xlsx-fibroblasts-gene
Caption: circRNAs were detected and annotated using the Memczak et al. (**2**)  (XLSX 768 kb)
Genes (77): DYNC1H1 RHBDD1 FSTL1 CORO1C AKR1E2 RTN4 ITGBL1 ESYT2 DEK SH3PXD2A HAS2 PLOD2 TMEM165 SP100 AHNAK SEPTIN9 CTSB SLC8A1 UBXN7 QTMAN FNDC3B HIPK3 SLC7A6 MARK4 MON1B PTTG1IP MED13L PSMB1 ZC3H7B CDK13 CEP192 SPAG16 PHLDB2 TMCC1 TMEM59 RHOBTB3 THBS1 SERPINE2 COL6A3 NPEPPS PPM1B SMARCA5 HIF1A TWIST2 GLS CPQ RPS6 GON4L TXNDC12 KIFAP3 N4BP2L2 UBAP2 BRD10 GRHPR STK3 EFEMP1 DCUN1D4 ERBIN WDR41 BPTF ABCC1 COL12A1 FN1 ANKRD12 MTCL1 ASXL1 ATXN10 CEMIP FBN1 TDRD3 FBXW7 PARD3B CSNK1G3 LPAR1 NRDC HERC4 TGFBR3

Column: 109_2017_1582_MOESM3_ESM.xlsx-HUAEC-gene
Caption: circRNAs were detected and annotated using the Memczak et al. (**2**)  (XLSX 768 kb)
Genes (171): HSPG2 SLF2 ATXN10 PLPBP KANSL1L ABL2 N4BP2L2 ZEB1 PLXNA2 YAF2 MYH9 CAMSAP1 RAI14 SHKBP1 ADAMTS6 NRIP1 UGGT2 TAGLN ZNF394 UBXN7 GOLPH3 HPS5 TBC1D14 MLH3 THBS1 PHC3 UIMC1 PTK2 MAN1A2 SDF4 LMBR1 MCAM RTN4 ZNF609 CORO1C ANKRD12 FBXW7 FUT8 DYNC1H1 SNX13 MCTP1 TMEM138 TLK1 RYK USP25 RELL1 AHNAK ZKSCAN1 LZIC ATG7 FARP1 MAP3K1 ASAP1 FAM13B MIB1 FBXL13 USP53 ABCC1 ESYT2 FN1 MDN1 PHLDB2 SMARCA4 ZNF292 ACTR3 HIPK3 ITPKC VIM STT3B UBAP2 ALS2 ADAM9 UBQLN1 RICTOR ANKIB1 ITPR2 KCTD12 DNAJC3 RARS1 LEPROTL1 CANX PSEN1 CSDE1 CNOT1 YPEL2 HERPUD2 ICE2 SENP6 DLG1 FGD4 TUBA1B TBCD PPP1CB CCDC9 PIP5K1C MYOF PIKFYVE MMRN1 KLHL8 MTCL1 EPHB4 ARHGAP10 PLEKHM3 DDX21 CDC42BPB AP4M1 PSMA7 CSNK1G3 MED13L AZIN1 RSRC1 ZNF124 FNDC3B UBLCP1 PPP1R13B AKT3 PRKCA CRKL PFKP CDYL ASXL1 ZSWIM6 GON4L P4HB CARD6 SETD3 PRKD3 NAV2 KLHDC4 PICALM TIGAR VMP1 MATR3 PLOD2 CRIM1 RHOBTB3 TMEM165 PALM2AKAP2 MYL12A RAB3IP AXL VPS35L XPO1 MBOAT2 TIMMDC1 UTRN EFEMP1 WWC3 ECPAS SRSF4 LMTK2 CDYL2 PRRC2B ASH2L PHKB SPECC1 PSAP GLS HTT SMARCA5 SMG1 TNPO3 GMIP BPTF DOCK1 EVC CCDC66 PRMT5 MYO10 SEC11A IQGAP1

Column: 109_2017_1582_MOESM3_ESM.xlsx-HUVEC-gene
Caption: circRNAs were detected and annotated using the Memczak et al. (**2**)  (XLSX 768 kb)
Genes (21): CLEC16A RIN2 FAM120A TMEM165 FANCL MCTP1 MED24 TRIO DNAJC3 GMIP ZNF292 ADAMTS6 UIMC1 USP48 ASXL1 ARHGEF12 MRPL28 EFEMP1 TUBA1B FNDC3B ASAP1

Column: 109_2017_1582_MOESM3_ESM.xlsx-LCL-gene
Caption: circRNAs were detected and annotated using the Memczak et al. (**2**)  (XLSX 768 kb)
Genes (260): ASCC1 TGFB1 SNX13 CDK13 STX6 MITD1 RCL1 PRCP CDK14 ARHGAP10 GPBP1L1 ESYT2 USP25 ZNF525 CRKL ASH1L TMEM161B BARD1 TNPO3 PRKCB SNX25 ST8SIA4 GABPB1 SLMAP EAF2 ZNF609 BCL2 SNX11 HECTD1 FNTA CEP70 CDK19 PRPSAP2 RMDN3 SKA3 DENND4C PREX1 SETD3 MCTP2 ZKSCAN1 CORO1C ZNF827 HOOK3 FKBP3 MANBA FBXW4 SMARCA5 CFLAR ANKRD12 VRK1 UXS1 S100PBP ZNF236 ATG7 CAMK1D KMT2C SMC1A ATP5F1C TCF12 ZDHHC21 ZNF148 NIPSNAP2 PMS1 SLC41A2 ARHGEF7 TASOR STK3 TBC1D14 FBXL5 NR3C1 EIF2AK3 DCTD DYM MORC3 ATP6V0A1 FBXW7 UBQLN1 QTMAN ZC3H12C NCOA3 GRHPR CAPRIN1 HAT1 NUP205 SLAIN1 STIL WDR43 IFNGR2 STT3B PTBP3 SP100 SFMBT2 PHC3 FANCB NUP54 UBAP2 SENP6 ZGRF1 RNF213 VASH2 RAD18 QKI ZNF91 TRPM7 BIRC6 DCP2 GSK3B MSH3 LPGAT1 RFX3 UPF2 UBA2 MDN1 BRD10 ZNF292 ATM EPS15 GRK3 OGA LRBA GALK2 GAPVD1 FTO MIB1 MGA ABCA5 TMEM181 AFF1 PAPSS1 GINM1 HERC5 CTBP1 HERC6 PDHX ZNF644 KANSL2 MAPKAP1 ZBTB44 TNFRSF10B RSL1D1 ZNF394 MYO9B AXIN1 ZNF420 ZNF800 AKAP13 PICALM RPS6 CEP128 HIF1A CAND1 COCH TNIK OSBPL9 AAGAB SYNE2 MINDY3 RLF ANO10 HTT MAP3K4 BLTP2 PHF21A FOCAD SUCO HERC1 RBM23 SCAP SCLT1 RHOBTB3 RTN4 SLC5A6 SRBD1 ZFC3H1 GLS ALDH1B1 XPO1 HPS5 NCOR1 GCN1 ATXN2 ADPGK GBE1 PIK3R2 NEIL3 AARS1 PLCL2 ATXN7 PTK2 HNRNPM NFATC3 PHIP SLC39A8 ACADM PRDM2 RAB3IP HUWE1 SLC4A7 MTPAP MAN1A2 CRBN ATXN10 SLC38A1 RARS1 CEP192 SP140 SPECC1 SDHAF2 MAP3K5 ZEB1 MRE11 UIMC1 UBXN7 USP4 FAM120A FGGY RICTOR GPATCH2L FAM193A PDIA4 CAB39 WDR20 RPA1 RBM33 CACTIN ELK4 RHBDD1 TTC39C HIPK3 ZBTB46 VAMP3 PIAS2 SSH2 ZNF124 DENND4A BPTF ASXL1 ERI3 ELF2 CDYL GDAP2 CAMSAP1 MTDH BACH1 FNDC3B KDM4C MAPK9 PTPN12 PPHLN1 GSE1 NCOA2 DEK UBXN2A BAZ1B TCF4 UBE2G1 TERF2 FUT8 PHKB NFX1

Column: 109_2017_1582_MOESM3_ESM.xlsx-MSC-gene
Caption: circRNAs were detected and annotated using the Memczak et al. (**2**)  (XLSX 768 kb)
Genes (50): NEK7 PIK3C3 ADAMTS6 COL1A2 RTN4 LPAR1 THBS1 TUBA1B GLS RPS6 GLIS3 SRSF4 ITCH FBN1 CEP192 SLC8A1 RARS1 CDK11B LIFR VAPB MTMR3 ARHGAP12 VAMP3 ASXL1 KIF16B GOLPH3 CLIP1 CORO1C COL1A1 TSHZ2 PHC3 TUBG1 SMARCA5 NDC1 XPO1 HIPK3 FAM13B TMEM165 CCSER2 SPG11 CASP4 SPAG16 CDK14 LZIC NR3C1 CRKL FN1 UBXN7 PLOD2 GCFC2

Column: 109_2017_1582_MOESM3_ESM.xlsx-muscle-gene
Caption: circRNAs were detected and annotated using the Memczak et al. (**2**)  (XLSX 768 kb)
Genes (168): UGP2 RAD23B CEP70 DNAI4 CEP112 RNF10 RAB3IP CDKL3 TMEM165 SLTM PDE3B FBXW7 ARHGEF12 ZC3H6 EXT2 DENND1B EMILIN2 GON4L DYNC2H1 CC2D2B ZNF292 TOP1 ZNF609 PRKD3 PTPRM PSAP NDUFA10 CCDC102B MED13L NBEAL1 TRNT1 SFMBT2 GSE1 DYNC1H1 NEB DNAJC6 MYH1 TMEM50A WDR41 VAPB FNDC3B NRDC PCMTD1 TAX1BP1 AKAP7 TMCC1 PLIN4 UTRN CCSER2 HYCC1 RHOBTB3 PCNT ZFPM2 UIMC1 NFIB FTO PTPRA ADARB1 KDM8 KPNA5 MBOAT2 ASXL1 FAM13B PLPBP CAMSAP1 SMARCA5 LPAR1 FCHO2 HIPK3 ANK1 HTT ASAP1 GOLPH3 AHNAK UBAP2 ENGASE BNC2 CARNMT1 INPP5B SCLT1 ZCCHC17 VWA8 RSF1 SUPT5H ITPKC PSMB1 EXOC6B SBNO1 CRLS1 TUBA1B CLK1 FKBP3 RBM23 IPO9 WDR31 BRD10 MICU3 PSEN1 ASH1L TGFBR3 TEX10 IQGAP1 CORO1C N4BP2L2 ABL2 FOXN3 KTN1 CFLAR POLB ELF2 EFEMP1 MGA DOCK11 EEF1AKMT1 UBXN7 CSNK1G3 LIFR ORC4 ANKAR FKBP8 PRUNE1 LMBRD2 ZBTB44 KDM1A RAPGEF2 NTRK2 MB PTK2 CAST GFPT2 SWT1 BDP1 SEMA3C UACA TRPC1 NIPSNAP2 USP25 RARS1 MCU DOCK1 XPO1 LYPLAL1 HIBADH VAMP3 CCDC91 FIRRM IFNGR2 DEK ZNF277 SLC7A6 COL5A1 SPECC1 RBM33 KLHL3 NCOA6 MVP MINDY3 UBE2G1 SCMH1 DYRK1A STK3 BRWD1 ESYT2 EFCAB13 MAN1A2 TPST1 DCUN1D4 EPB41L2

Column: 109_2017_1582_MOESM3_ESM.xlsx-osteocytes-gene
Caption: circRNAs were detected and annotated using the Memczak et al. (**2**)  (XLSX 768 kb)
Genes (97): TRPM7 SUCO PPWD1 VMP1 PAPPA POLI ZNF236 CDK14 ASH1L HIPK3 FBXW7 CRTAP RNF168 NEMF MID2 FAM227A PTPN9 FGD6 BRAP ILKAP MAN2A1 UGP2 BNC2 XPO1 RPS6 RHOBTB3 TCF12 ASXL1 MBOAT2 GSE1 PCNX1 COL6A3 NUCKS1 PPP1CC UBR2 CARD6 RRP7A MAN1A2 CDK11B ESYT2 TUBA1B SMARCA5 TMEM165 SH3PXD2A CPLANE1 FNDC3B FCHO2 CSNK1G3 MRPS35 ERBIN BBS9 PDE4B CDYL SLC25A32 LACTB2 FAT1 ATXN10 LPAR1 UBXN7 RARS1 SLC7A6 GLS CLIP1 ASAP1 MAP3K4 SSH2 ZFPM2 FBLN5 SLC35E2B N4BP2L2 CTSB PSAP CDKL4 GNPDA1 FN1 DIAPH2 MED13L DNAH14 PRKD3 TGFBR3 TPST1 PLOD2 EFCAB13 VAPB AKT3 ACVR2A WASHC4 ARL13B ARHGAP10 PDE7B KLHL8 DRC8 SLC8A1 TMCC1 SLC38A1 UBAP2 ZFX

Column: 109_2017_1582_MOESM3_ESM.xlsx-placenta-gene
Caption: circRNAs were detected and annotated using the Memczak et al. (**2**)  (XLSX 768 kb)
Genes (53): ARHGAP26 ZFAT N4BP2L2 AFF1 FBN2 ZNF518B CLIP1 SMARCA5 BBX STX6 MGA KMT2C MFSD8 EXOC6B LIFR PHLDB2 CLK1 ETFA ATXN7 WDR20 NECTIN3 PCM1 COBLL1 MAN1A2 FN1 PLCL2 GSE1 TRIM33 RHOBTB3 ALPP ELF2 HPS5 HIPK3 PAPPA PSG5 VGLL3 ESYT2 FBLN1 ANKRD12 ADGRG2 SLC8A1 SHANK2 UBA2 FNDC3B PKNOX1 KRT23 RELL1 PAPPA2 CDYL2 CRIM1 TBC1D1 PICALM MARCHF6

Column: 109_2017_1582_MOESM3_ESM.xlsx-plasma-gene
Caption: circRNAs were detected and annotated using the Memczak et al. (**2**)  (XLSX 768 kb)
Genes (36): NRIP1 UBASH3B TPK1 DEK STX12 CACNA2D3 ARFGEF2 GRB2 TSPAN7 ARHGAP10 AK3 RGSL1 RHOU ZDBF2 WBP2NL SLC8A3 RAB37 ABCA8 FAM13B OSBPL6 CAMK1D PEX5L HPSE2 SPAG9 SNTG1 F13A1 CPED1 PIK3CB SH3BP4 MRPS22 SMARCA5 NALF1 CCNY MGAT4C TNS3 PIP4K2A

Column: 109_2017_1582_MOESM3_ESM.xlsx-neutrophils-gene
Caption: circRNAs were detected and annotated using the Memczak et al. (**2**)  (XLSX 768 kb)
Genes (230): CAB39 AGTPBP1 NEMF RAB1A SNX13 SNX27 VPS13C NAA16 MED13L TSN PICALM NFAT5 SPIDR MORC3 UTRN MED13 ITGAL ARPIN-AP3S2 EYA3 NPAT EPB41 FNTA SPG21 SSH2 CEP350 ALOX5 CCDC7 SPG11 WDR41 CCDC125 SNX11 KMT2C DOCK11 NCAPG ORC4 CORO1C TMEM50A TUT7 EXOC6B EIF4E3 CNN2 YY1AP1 NEIL3 UBE2G1 CCDC66 TBC1D14 MCTP1 SENP6 RBM23 SLAIN2 KRCC1 FAM13B CUX1 MINDY3 PTPN22 CNIH4 PHC3 SOS2 MANBA DNAJC3 USP4 PSME3 SKAP2 RARS1 IRAK3 TMCC1 SMARCA2 AFF2 ZFAND6 CCDC9 CSNK1G3 SYNE1 SUZ12 GOLM2 FLVCR1 DYRK1A ATP8B4 CCDC88C AZIN1 GNB1 RALY ARCN1 RASA2 SETD2 ILKAP CDK17 CLEC16A LMTK2 ASXL1 IFNGR2 UBXN7 SCAF8 LYST USP48 SLK ATRX MAN1A2 SLC30A6 PLXNC1 MCTP2 RBL1 FBXW7 DCP2 MTMR3 CPNE3 TMEM164 PAN3 RNF168 PRUNE2 ADD3 ARHGAP26 RNF149 DYNC2I1 ECE1 RAB3D NBN ZEB1 LZIC PDS5B UGP2 GSE1 ABHD2 VAMP3 STXBP5 DEK TPST1 NCOA2 SMARCA5 ZC3H13 SOD2 PSAP SORT1 TET2 TLR1 PARP8 SLC12A6 PLPBP MYD88 MYO1F DDX21 MKLN1 GMFG SP140L GMIP ZNF512 FNDC3B CRLF3 USP25 AGGF1 IPCEF1 SPPL3 ERBIN RAB11FIP1 ZC3H6 RAB3IP DOP1B CNTRL FGD4 VMP1 PCNT RBP7 HIPK3 RBM39 ASAP1 BAZ1A MBOAT2 CACUL1 LRCH1 RALGAPA2 LRRK2 CNOT1 KLHL8 GPBP1L1 EFHD2 ATM UBAC2 RSRC2 XPO1 PPA2 PCMTD1 PRDM2 MCU DNAJB12 DGKD FAM120A AFF4 ANKRD12 RAB27A CCDC126 ABCA13 TAX1BP1 BPTF EXOSC1 SIRT5 RAB18 UBAP2 FCHO2 HNRNPM TMEM87A RELL1 PNN MGAM TTC39C GOLPH3 STRN3 TASOR EHBP1L1 UBR2 WDFY3 PRUNE1 HEXB UGCG TLR6 CFLAR FANCL CCNY IQGAP1 VAPB POLK CRCP TMEM71 ACTR3 SHKBP1 SUCO PRKCB N4BP2L2 NF1 RANBP9 VASP RAB6A

Column: 109_2017_1582_MOESM3_ESM.xlsx-right_atrium-gene
Caption: circRNAs were detected and annotated using the Memczak et al. (**2**)  (XLSX 768 kb)
Genes (260): CSNK1G3 ADPGK LPAR1 PCMTD1 MTMR10 NPPA HRC ANKRD13C CORIN RSRC1 NAPB AKAP9 PSAP PLEKHM3 PDE3A QKI DOCK1 PLCL2 RHBDD1 FIP1L1 SLC25A16 FCSK SCN7A MTUS1 TMCC1 APPL2 FGGY MYH6 SLF2 TBPL1 LRRC39 RAB11FIP1 WDR41 SLC8A1 DENND4A PHF7 CAMSAP2 PPP1R12B KIFAP3 CEP89 MYOCD TBCEL EVI5 NUP54 SORBS1 MB TECRL MITD1 RABGAP1L PSEN1 FNDC3B NFATC3 FBXW4 ATRX PTK2 ERC1 PDLIM3 NSD2 TLCD4 FPGT-TNNI3K CEP70 PPP1R13B MIMS1 GIGYF2 SFMBT2 CUX1 DDX17 ITGA7 KIAA0319L SETD2 CFLAR BBX PHC3 TMEM71 PTPN13 FCHO2 ARHGEF12 DEK ZNF609 TPM1 RNF10 ARMH3 ACACB PLOD2 CREBBP CACNA1D TTN PPA2 LMTK2 ANK1 SLCO5A1 KLHL8 CRPPA SPECC1L PPP4R1 MYH10 UBAP2 TNNT2 MGA RAB3IP OMA1 SYNE1 GUCY1A2 AMN1 MARCHF6 PICALM XRN2 PDE1C ZNF91 ICA1 BRWD1 TNFRSF19 ASXL1 MLIP STRN3 ZC3H6 GPBP1L1 CDK14 SPHKAP FAM13B USP14 NDUFS1 TNIK PTGR2 KTN1 FAT1 FANCL MINDY3 HIPK2 KLHL24 GLS DNAI4 NLK MAN1A2 TRMU ALPK2 TBX5 TDRD3 POLI FBXO7 ZNF148 CCDC7 MTDH RHOBTB3 L3MBTL4 PSMB1 CDC14A RELL1 BPTF ELK4 EPB41L5 MIB1 NIPBL XPO1 SDCCAG8 ARID1A UBXN7 MGAT5 CCDC9 CDKAL1 LAMA2 SLC7A6 ARPIN-AP3S2 DCUN1D4 MED13L SLC30A9 CEP192 RBM33 ABHD2 EXOC6B PIK3C3 PSMA7 SLC22A3 BTBD10 ZFPM2 BACH1 RARS1 ANO10 SRSF4 MYO18B KIAA1586 HTT FBXW7 NDUFA10 VAMP3 NPAT SOS2 SCMH1 PKN2 PCCA AFF1 PLCE1 CORO1C CCSER2 PHF3 N4BP2L2 PRKRIP1 LSM14A ARHGAP26 SGCE PEX6 ANKRD12 NEBL PIK3R3 KRABD5 MALT1 TASOR MYBPC3 NUCB1 HERC1 NNT HERC4 PROX1 ZMYM4 ZDHHC21 VPS13C ECPAS ARHGAP32 ARHGAP10 MANBA RYR2 SCAF8 AGTPBP1 FILIP1L ZBTB20 CBFA2T2 ZNF292 KANSL1L GRHPR SMARCA5 LIFR GFM2 NAA16 CCDC66 CDKL4 PLIN4 SHQ1 DEPDC5 GOLPH3 MAPK8 FOXK2 AASS SEMA3C RBM23 FTO TBC1D1 ACADM EPB41L2 MED13 ESYT2 NDUFA9 EXOSC1 PALLD CAMSAP1 SETD3 CARMIL1 ISOC1 HIPK3 PPP1R9A EFCAB13
